Source: Rummagene, which extracts columns of genes from supplementary tables. Genes are given as human symbols even where the study used another organism, and not in the table's order.

Genes (25): ANXA1, CFTR, GRIN1, GRIN2B, GSTA2, GSTM1, HDAC1, HMGB1, JAK1, JAK2, JAK3, KCNJ3, KCNJ5, KCNJ6, NR1I2, NR3C1, OPRD1, OPRM1, PPARA, PPARG, PTGS2, PTK2B, TLR9, TNF, TUBB
Column: pone.0282042.s009.docx-4-Gene_symbol
Caption: Submitted filename: renamed_e7942.docx  Click here for additional data file

Paper: PMC10096289
